Paper: PMC4888020
Source: Rummagene, which extracts columns of genes from supplementary tables. Genes are given as human symbols even where the study used another organism, and not in the table's order.

Column: ol-11-06-3686.nxml--Gene_symbol
Caption: associated with cell proliferation, metastasis and apoptosis, were selected for validation. As shown in **Table III**  Deregulated genes in metastasis-associated lung adenocarcinoma transcript 1-knockdown cells compared with negative control cellsWISP2MUC16ZEB2MMP2MMP11VEGFAPGFH19ERBB4SNAI2E2F8CDK2CDC20ADRA1BFGF1BAXFN1MTBPECT2
Genes (18): ADRA1B, BAX, CCN5, CDC20, CDK2, E2F8, ECT2, ERBB4, FGF1, FN1, MMP11, MMP2, MTBP, MUC16, PGF, SNAI2, VEGFA, ZEB2
